Paper: PMC2750781
Source: Rummagene, which extracts columns of genes from supplementary tables. Genes are given as human symbols even where the study used another organism, and not in the table's order.

Column: v1.xml-Table_1-Gene_Region
Genes (17): ATG16L1 BANK1 IFIH1 IL23R IRF5 IRGM ITGAM MST1 NCF4 NOD2 PTGER4 PTPN2 PTPN22 SH2B3 STAT4 TNFAIP3 TNFSF4
